Paper: PMC3337786
Source: Rummagene, which extracts columns of genes from supplementary tables. Genes are given as human symbols even where the study used another organism, and not in the table's order.

Column: cin-11-2012-113.nxml--Genename
Caption: Thirty six of them (36/56) indicate the regulatory mechanism as mechanism 1 (**Table 1**)  Summarized statistical analyses of 56 probes on their gene expression regulatory mechanisms by both ERα and GATA3ANKMY2ATP1B1ATP6AP2ATP6V0A1C6orf211CA12CALUCASD1CSADCYCSDDIT4DHRS3ENO1ESRRAFAM100AFAM102AFRAT2GATA3KCNN4KIAA0664KRT18LETMD1LMO4LSMD1MRPS30MYBPC3NDUFA11PCYT1APFN1PLCD3PREX1PTP4A2STEAP3TBKBP1WWP1ZBTB20C11orf21COQ7FDXRGPD1 LMCM6NYXPGPEP1PIK3AP1TARSC6orf62EFNA1MRPL34NDRG4SULT2B1SYPTYSND1PHF15PHF8PTMA
Genes (53): PGPEP1, KRT18, ATP1B1, ATP6AP2, COQ7, DCPH1, SYP, FDXR, LETMD1, ENO1, PCYT1A, EEIG1, PREX1, KCNN4, LMO4, FRAT2, ESRRA, CSAD, PIK3AP1, PTMA, DHRS3, WWP1, JADE2, ANKMY2, CALU, EFNA1, PTP4A2, ATP6V0A1, CASD1, C6orf62, C11orf21, DDIT4, ZBTB20, TARS1, MYBPC3, UBALD1, PFN1, STEAP3, TBKBP1, NAA38, MCM6, CA12, NDUFA11, PLCD3, TYSND1, PHF8, NYX, GATA3, NDRG4, MRPL34, SULT2B1, MRPS30, CYCS
